Paper: PMC3176961
Gene lists read by software from the paper's tables and supplementary files (Rummagene). Names were converted to human gene symbols, whatever the organism studied; row order is not kept.

Column: v1.xml-TABLE_2-Unnamed_0
Genes (22): DLG1 SYNGAP1 GRIA1 SHANK2 GRIK1 PICK1 GRIN2C GRIK2 GRIK4 NEFL GRIP1 GRIK5 GRIN2A DLG3 HOMER3 GRIN2B GRIA4 GRIN2D HOMER2 DLG4 GRIN3A HOMER1
